Paper: PMC13733902
Gene lists read by software from the paper's tables and supplementary files (Rummagene). Names were converted to human gene symbols, whatever the organism studied; row order is not kept.

Column: sciadv.aeg4687_sm.pdf-10-TNNI1
Genes (7): CD34 CDH6 MYH6 MYL7 PAX7 TNNT2 WNT1
